Source: Rummagene, which extracts columns of genes from supplementary tables. Genes are given as human symbols even where the study used another organism, and not in the table's order.

Genes (7): CCL11, CDH1, HLA-DRA, NAT2, NOS2, TIMP1, TP53
Column: 40001_2022_720_MOESM1_ESM.docx-0-COAD
Caption: selected, and their mRNA expression in CRC were also analyzed. We found that Ascl2, KLF**1**  Additional file 1: Table S1 Correlation between the 7 prognostic genes and immune cells infiltration. Table S2 Significantly enriched pathways in high-risk patients using gene-set enrichment analysis. Figure S1 (A, C) Transcription factor binding sites analysis in the promoter regions of upregulated (A) and downregulated IBDGs (C) using EPD database. (B, D) The expression of 9 key transcription factors in colorectal cancer were analyzed using GEPIA database (*P < 0.05). Figure S2. Prognostic value of IBDGs in rectal cancer patients were evaluated using Kaplan–Meier plotter database. Figure S3 Establishment and verification of prognostic signature based on IL4R, IL2RB and NAT2. (A, D) The survival status, riskscores and prognostic signature expression levels of each patient in training and test cohort. (B, E) Kaplan–Meier survival curve between high and low riskscore patients in training and test cohort. (C, F) Time-dependent (1–5 years) ROC curve comparison of training and test cohort. Figure S4 Verification of prognostic signature in entire cohort. (A) The survival status, riskscores and prognostic signature expression levels of each patient in entire cohort. (B) Kaplan–Meier survival curve between high and low riskscore patients in entire cohort. (C) Time-dependent (1–5 years) ROC curve comparison of entire cohort. Figure S5 Correlations between somatic copy number alterations (SCNA) of the 7 prognostic genes and immune infiltration level in COAD and READ were analyzed through TIMER database (two-sided Wilcoxon rank sum test. *P < 0.05, **P < 0.01 and ***P < 0.001)

Paper: PMC9190109
